Paper: PMC11649567 (part 3 of 5)
Source: Rummagene, which extracts columns of genes from supplementary tables. Genes are given as human symbols even where the study used another organism, and not in the table's order.

Column: 41380_2024_2719_MOESM5_ESM.xlsx-7_UniqueGenes_MA-gene
Genes (42): AP2B1, ARL9, ASNS, C6, CA14, CS, DUSP9, EIF2B1, EIF2B2, ESRRA, EZH2, FKBP3, GMPR, HAAO, IRAK2, KANK2, KAT5, KLF8, NDUFAF1, NEFM, NRDC, PCP4, PGM1, PIR, POFUT3, POLR3D, PREB, PRSS53, RAB3B, SMARCE1, SNW1, ST3GAL6, TMEM163, TNNC2, TP53INP1, TRIM21, TRIP6, TTC1, TUBA8, TWF2, UST, WNT5A

Column: 41380_2024_2719_MOESM6_ESM.xls-3_Upstream_HuRo-2000-2024_QIAGEN_All_rights_reserved
Genes (2280): A2M, ABCA1, ABCB1, ABCB4, ABCB7, ABCC4, ABCD1, ABHD5, ABL1, ACKR1, ACKR2, ACKR3, ACOX1, ACP3, ACSL4, ACSL5, ACTB, ACTL6A, ACTN4, ACTR2, ACVR1, ACVR1C, ACVRL1, ADAM10, ADAM12, ADAM17, ADAM32, ADAMTS12, ADAMTSL2, ADAR, ADCY5, ADCYAP1, ADGRE2, ADGRL2, ADH5, ADIPOQ, ADIPOR1, ADM, ADORA2A, ADRA1A, ADRA1B, ADRA1D, ADRB3, AFF1, AGAP2, AGER, AGRN, AGT, AGTR1, AHNAK, AHR, AIMP1, AIRE, AKIP1, AKIRIN2, AKR1B1, AKR1B10, AKT1, ALB, ALDH1A2, ALDOA, ALK, ALKBH5, ALOX15, AMBP, AMBRA1, AMH, ANGPT1, ANGPT2, ANGPTL3, ANGPTL4, ANKRD1, ANKRD17, ANLN, ANTXR1, ANXA1, ANXA2, ANXA7, AOC3, AP2A2, APC, APCS, APEX1, APH1A, API5, APLN, APOBEC3B, APOC1, APOE, APOH, APP, AR, AREG, ARG1, ARG2, ARHGAP1, ARHGAP21, ARHGAP31, ARID1A, ARID2, ARID3A, ARID4B, ARL13B, ARL3, ARL6IP1, ARNT, ARNT2, ARRB1, ARRB2, ARTN, ASCL1, ASNS, ASXL2, ATAD2, ATE1, ATF1, ATF2, ATF3, ATF4, ATF6, ATG16L1, ATG5, ATG7, ATIC, ATM, ATN1, ATOX1, ATP2B2, ATP5IF1, ATP7A, ATR, ATXN3, AURKA, AXL, AZGP1, B4GALNT1, B4GALT6, BAALC, BACE1, BACH2, BAD, BAG1, BAG3, BAIAP2, BAIAP2L1, BANF1, BANP, BATF2, BAX, BCAN, BCAS2, BCKDHA, BCL11B, BCL2, BCL2A1, BCL2L1, BCL2L11, BCL3, BCL6, BCLAF1, BCOR, BDKRB2, BDNF, BEST4, BEX2, BGN, BHLHA15, BHLHE40, BID, BIN1, BIRC2, BIRC3, BLK, BLM, BLVRA, BMAL1, BMAL2, BMI1, BMP10, BMP2, BMP4, BMP5, BMP6, BMP7, BMPER, BMPR1A, BMPR1B, BMPR2, BNIP3L, BPIFB1, BRAF, BRAP, BRCA1, BRCA2, BRD2, BRD4, BSCL2, BSG, BTG1, BTG2, BTK, BTNL2, BTRC, BUB3, BZW2, C1QA, C1QTNF1, C3, C5, C5AR1, C7, C9, CACNA1C, CADM1, CALCA, CALCR, CALD1, CALR, CAMK2D, CAMK4, CAMP, CAMSAP1, CANX, CAPN2, CAPN3, CAPN6, CARD8, CARD9, CARM1, CASP3, CASP6, CASP8, CASP8AP2, CASR, CAST, CAT, CAV1, CAVIN1, CBL, CBLC, CBLL1, CBX3, CBX5, CCAR2, CCDC88C, CCK, CCL11, CCL2, CCL3, CCL5, CCN1, CCN2, CCN3, CCN4, CCN5, CCN6, CCNA2, CCND1, CCND2, CCNE1, CCNK, CCR2, CCT5, CD14, CD163, CD2, CD200, CD209, CD24, CD274, CD28, CD300LF, CD36, CD38, CD3E, CD4, CD40, CD40LG, CD44, CD5, CD99, CDC20, CDC25B, CDC7, CDC73, CDCA2, CDCA7L, CDH1, CDH11, CDH13, CDH2, CDH3, CDH5, CDHR1, CDK1, CDK19, CDK2, CDK4, CDK5, CDK5RAP2, CDK6, CDK9, CDKN1A, CDKN1B, CDKN2A, CDKN2AIP, CEACAM1, CEACAM5, CEBPA, CEBPB, CEBPD, CELA3B, CELF1, CEMIP, CENPL, CEP131, CERK, CFB, CFL1, CFLAR, CFTR, CGA, CGAS, CHADL, CHD1, CHD8, CHEK1, CHEK2, CHI3L1, CHKB, CHMP1A, CHMP3, CHRNA3, CHUK, CIC, CIP2A, CIRBP, CISH, CITED2, CKS1B, CKS2, CLCA2, CLDN2, CLDN5, CLDN7, CLEC10A, CLEC11A, CLEC12A, CLEC4G, CLIC4, CLK1, CLOCK, CLPP, CLSTN1, CLU, CLUH, CMTM3, CNIH4, CNOT12, CNOT6, CNOT7, CNR1, CNTF, CNTFR, COL18A1, COL1A1, COL4A1, COL4A3, COL5A1, COLQ, COMMD7, COMP, COP1, COPA, COPS5, COPS8, CPEB1, CPEB4, CPT1B, CPXM1, CR1L, CREB1, CREB3L2, CREB5, CREBBP, CREM, CRH, CRHR1, CRTAP, CRTC1, CRYAB, CSDE1, CSF1, CSF1R, CSF2, CSF3, CSF3R, CSNK1A1, CSNK1D, CSNK2A1, CSNK2A2, CSNK2B, CST3, CST5, CSTB, CTBP1, CTF1, CTLA4, CTNNB1, CTNND1, CTPS1, CTSB, CTSG, CTSK, CTSS, CUEDC2, CUL1, CUL4A, CUL4B, CUL7, CUX1, CX3CL1, CXCL12, CXCL8, CXCR3, CXCR4, CYB561A3, CYBA, CYBB, CYGB, CYP11A1, CYP19A1, CYP1A1, CYP1B1, CYP2E1, CYP2J2, DAB2IP, DACH1, DACT1, DAXX, DAZ2, DCAF1, DCAF13, DCLK1, DCN, DDB1, DDB2, DDIT3, DDIT4, DDX17, DDX19B, DDX24, DDX3X, DDX4, DDX5, DECR1, DEF6, DEK, DESI2, DGAT1, DGKA, DGKD, DGKE, DIABLO, DIDO1, DIO2, DIO3, DKK1, DLGAP3, DLK1, DLL4, DLST, DLX1, DMBT1, DMD, DMP1, DMRT1, DMTF1, DNAJA2, DNAJB4, DNAJB6, DNASE2, DNMT1, DNMT3A, DNMT3B, DNMT3L, DOCK8, DPEP1, DPH5, DPP9, DPYSL3, DRC2, DRD2, DRD4, DSCAM, DSCAML1, DSTYK, DTNA, DTYMK, DUOX2, DUSP1, DUSP11, DUSP4, DUSP5, DVL1, DVL3, DYNC1H1, DYSF, E2F1, E2F2, E2F3, E2F4, E2F5, E2F6, E2F7, E2F8, E4F1, EBF1, EBF4, EBI3, ECE1, ECM1, ECSIT, ECT2, EDN1, EDN3, EFNA1, EFNA2, EFNA3, EFNA4, EFNA5, EFNB1, EGF, EGFL7, EGFR, EGLN1, EGLN3, EGR1, EGR2, EGR3, EHD1, EHF, EHMT1, EIF2AK2, EIF2AK3, EIF2AK4, EIF2B5, EIF2S1, EIF3A, EIF3E, EIF3I, EIF4E, EIF4EBP1, EIF4EBP2, EIF4G1, EIF4G2, EIF5A, EIF5A2, EIF6, ELAVL1, ELK1, ELL, ELMO1, ELOVL5, EMP2, EMP3, ENG, ENKUR, ENO1, EOMES, EP300, EPAS1, EPCAM, EPHA2, EPHA4, EPHB2, EPO, EPOR, EPRS1, ERBB2, ERBB3, ERBB4, ERBIN, ERC1, ERCC1, ERG, ERN1, ERP29, ERVW-1, ESR1, ESR2, ESRRA, ESRRB, ETS1, ETV2, ETV3, ETV4, ETV5, ETV6, ETV7, EWSR1, EXO1, EXOC3L1, EXT1, EXT2, EXTL2, EZH2, EZR, F2, F2R, F2RL1, F3, F7, FAAH, FABP3, FABP4, FADD, FAM168A, FAM177A1, FANCA, FAR1, FARSA, FAS, FASLG, FAT1, FBF1, FBN1, FBXO42, FBXO45, FBXW7, FCGR1A, FCGR2A, FDX1, FERMT3, FEV, FFAR3, FGB, FGD3, FGF1, FGF10, FGF13, FGF18, FGF2, FGF3, FGF5, FGF6, FGF7, FGF8, FGF9, FGFR1, FGFR2, FGFR3, FGFR4, FH, FHIT, FHL1, FKBP10, FKBP5, FLCN, FLI1, FLNA, FLOT1, FLT1, FLT3, FLT3LG, FMR1, FN1, FNDC3B, FOLR1, FOS, FOSB, FOSL1, FOXA1, FOXA2, FOXC1, FOXC2, FOXF1, FOXL2, FOXM1, FOXN3, FOXO1, FOXO3, FOXO4, FOXP3, FOXP4, FRAT1, FREM1, FREM2, FRK, FRMD6, FRS3, FSCN1, FSHR, FSTL3, FTH1, FTMT, FTO, FUBP3, FUS, FUT7, FZD4, FZD7, FZD8, G6PC1, GAB2, GABARAP, GABARAPL1, GABARAPL2, GABPA, GADD45A, GADD45B, GADD45G, GALNT12, GALNT4, GALR1, GAPDH, GAPVD1, GAS1, GAS2L3, GAST, GATA1, GATA2, GATA3, GATA4, GATA6, GBX2, GCG, GDF11, GDF15, GDF2, GDF9, GDNF, GFAP, GFI1, GFI1B, GFRA1, GH1, GHR, GIP, GIPC1, GIT1, GJA1, GJB1, GLB1, GLI1, GLI2, GLI3, GLIS1, GLO1, GLUD1, GMFB, GMNN, GNA14, GNA15, GNAQ, GNAS, GNB1, GNB2, GNL1, GNL2, GNRH1, GON4L, GOPC, GPC3, GPC6, GPD1, GPER1, GPI, GPR151, GPR15LG, GPR174, GPR176, GPR39, GPR68, GPS2, GPX1, GPX4, GPX8, GRHL2, GRIA1, GRIN1, GRIN2A, GRIN3A, GRK3, GRM5, GRN, GRP, GSK3B, GSTO1, GSTP1, GTF2E2, GTF2I, GUCY1B1, H1-2, H1-6, H2BC17, H4C16, HADH, HAS2, HAVCR1, HBB, HBEGF, HBP1, HCAR1, HCAR2, HDAC1, HDAC2, HDAC3, HDAC4, HDAC5, HDAC6, HDAC7, HDAC9, HECTD2, HELLS, HEMK2, HERC4, HES1, HEXIM1, HGF, HIBCH, HIC1, HIF1A, HIPK2, HIVEP1, HJURP, HK2, HLA-A, HLX, HMG20A, HMGA1, HMGA2, HMGB1, HMGB2, HMGN1, HMGXB4, HMOX1, HNF4A, HNF4G, HNRNPA2B1, HNRNPK, HNRNPL, HNRNPU, HOMER2, HOXA10, HOXA13, HOXA5, HOXA7, HOXA9, HOXB13, HOXB4, HOXB7, HOXC6, HOXD10, HOXD3, HPGD, HR, HRAS, HRG, HSD11B1, HSF1, HSF2, HSP90AA1, HSPA5, HSPA9, HSPB1, HSPB3, HSPB6, HSPB8, HSPD1, HTR1E, HTT, HUNK, HUWE1, HYAL1, ICAM1, ID2, ID3, IDH2, IDO1, IER3, IFI16, IFI30, IFIH1, IFITM3, IFNA1, IFNA2, IFNAR1, IFNAR2, IFNB1, IFNE, IFNG, IFNGR1, IFNK, IFNL1, IFNL4, IFNLR1, IFT80, IGF1, IGF1R, IGF2, IGF2BP1, IGF2BP2, IGF2BP3, IGFBP1, IGFBP2, IGFBP3, IGFBP5, IGFBP7, IGK, IHH, IKBIP, IKBKB, IKBKE, IKBKG, IKZF1, IKZF3, IL10, IL10RA, IL11, IL11RA, IL12A, IL12B, IL13, IL15, IL15RA, IL17A, IL17B, IL17F, IL17RA, IL18, IL1A, IL1B, IL1R1, IL1RAP, IL1RN, IL2, IL21, IL22, IL24, IL25, IL27, IL27RA, IL2RB, IL3, IL32, IL33, IL36A, IL36G, IL36R, IL3RA, IL4, IL5, IL6, IL6R, IL6ST, IL7, IL9, ILF3, ILK, IMPA2, INAVA, ING1, ING5, INHA, INHBA, INPP5D, INS, INSIG1, INSR, IPMK, IPO9, IRAK4, IRF1, IRF2, IRF3, IRF4, IRF5, IRF6, IRF7, IRF9, IRGM, IRS1, ISG15, ISLR, ISX, ITGA5, ITGA6, ITGAV, ITGB1, ITGB1BP1, ITGB3, ITGB4, ITK, IVNS1ABP, JADE2, JAG1, JAK1, JAK2, JAK3, JAM3, JMJD1C, JMY, JPT2, JUN, JUNB, JUND, KAT2B, KAT5, KAT7, KCNIP3, KCNJ10, KCNJ2, KCNK2, KCNN4, KDM1A, KDM3A, KDM3B, KDM4D, KDM5B, KDR, KHDRBS2, KIF1B, KIF23, KIF4A, KIFC1, KIT, KITLG, KL, KLF1, KLF11, KLF14, KLF15, KLF16, KLF2, KLF3, KLF4, KLF5, KLF6, KLF7, KLHL2, KLHL21, KLHL3, KLK4, KLK5, KLKB1, KMT2A, KMT2D, KMT5A, KNG1, KPNB1, KRAS, KRIT1, KRT14, KRT17, KRT5, KRT80, L2HGDH, LACTB, LAMA4, LAMB2, LAMC3, LAPTM5, LAS1L, LATS1, LATS2, LBH, LCK, LCN2, LDB1, LDB2, LDHA, LDLR, LEF1, LEP, LEPR, LETMD1, LGALS1, LGALS3, LGALS8, LGR4, LHCGR, LIF, LILRA2, LILRB1, LIN28A, LIN28B, LIPE, LIPG, LLGL2, LMNA, LMNB1, LMO2, LNX2, LOX, LPA, LPAR1, LPAR5, LPL, LRAT, LRP1, LRP1B, LRP3, LRP5, LRP6, LRP8, LRPAP1, LRRC4, LRRFIP2, LTA, LTB4R, LTB4R2, LTBP1, LTBR, LTK, LUM, LYL1, LYN, LZTS2, MACROH2A1, MAEL, MAFA, MAFB, MAGEA11, MAGEA4, MAGED1, MAGI1, MALT1, MAML1, MAOA, MAP1S, MAP2K1, MAP2K2, MAP2K3, MAP2K4, MAP2K5, MAP2K6, MAP2K7, MAP3K1, MAP3K12, MAP3K14, MAP3K3, MAP3K4, MAP3K5, MAP3K7, MAP3K8, MAP4K1, MAP4K4, MAP7D3, MAPK1, MAPK10, MAPK11, MAPK12, MAPK13, MAPK14, MAPK15, MAPK3, MAPK4, MAPK7, MAPK8, MAPK8IP1, MAPK8IP3, MAPK9, MAPKAPK2, MAPKAPK3, MAPT, MASTL, MAT2B, MAVS, MAX, MAZ, MBD2, MBD3, MBTD1, MC4R, MCF2, MCRS1, MDC1, MDM2, MDM4, MECOM, MECP2, MED1, MED13, MED24, MEF2A, MEF2C, MEF2D, MEIS2, MELK, MEMO1, MEN1, MEOX2, MERTK, MESP1, MEST, MET, METTL1, METTL3, METTL4, MEX3A, MFAP5, MFGE8, MFSD2A, MGA, MGAT1, MGAT3, MGAT5, MGMT, MIB1, MICU1, MIF, MIGA1, MIGA2, MINDY3, MITF, MKNK1, MKNK2, MLH1, MLLT3, MLX, MLXIPL, MMP1, MMP12, MMP2, MMP9, MOG, MORC2, MRGPRX3, MRTFA, MRTFB, MS4A2, MSR1, MSRA, MSTN, MSX2, MTA1, MTDH, MTF1, MTO1, MTOR, MUC1, MUC16, MUC4, MUCL1, MVK, MVP, MXD1, MXI1, MYB, MYC, MYCBP2, MYCN, MYD88, MYF6, MYO6, MYOC, MYOD1, N4BP1, NAA30, NACC1, NAMPT, NCAM1, NCBP2, NCF1, NCF2, NCK2, NCOA1, NCOA2, NCOA3, NCOA4, NCOR1, NCOR2, NDRG1, NDRG3, NDST1, NDUFA13, NDUFAF3, NEDD4, NEDD8, NEDD9, NEGR1, NEIL2, NEK10, NEK2, NEK8, NELFA, NELFB, NET1, NEU2, NEU3, NEUROD4, NEUROG1, NEUROG3, NF1, NFAT5, NFATC1, NFATC2, NFE2L2, NFIC, NFIL3, NFIX, NFKB1, NFKB2, NFKBIA, NFKBIB, NFKBIE, NFYA, NFYB, NGF, NGFR, NGLY1, NHERF2, NIBAN2, NID1, NKAP, NKX2-1, NKX2-3, NKX3-1, NLGN1, NLRP12, NLRP2, NLRP3, NLRX1, NME1, NME2, NOD1, NOD2, NOG, NONO, NOP58, NOS2, NOSIP, NOSTRIN, NOTCH1, NOTCH2, NOTCH3, NOTCH4, NOX4, NPAS3, NPAS4, NPC1, NPM1, NPPA, NPPC, NPR1, NPY, NQO1, NQO2, NR1H2, NR1H3, NR1H4, NR1I3, NR2E1, NR2F2, NR3C1, NR3C2, NR4A1, NR4A2, NR4A3, NR5A2, NRAS, NRG1, NRG2, NRIP1, NRP1, NRP2, NRXN1, NSA2, NSD1, NSD2, NSD3, NSUN5, NSUN6, NTF3, NTRK1, NTRK2, NTRK3, NTSR2, NUCKS1, NUDT16L1, NUDT22, NUMB, NUP155, NUPR1, OAT, ODC1, OGA, OGDH, OGT, OLA1, ONECUT1, OPRD1, OR51E1, ORAI1, OSCAR, OSM, OSMR, OTUB1, OTUD3, OVOL2, OXSR1, OXT, P2RX4, P2RY2, P2RY4, PA2G4, PADI2, PADI4, PAF1, PAFAH1B1, PAGR1, PAK1, PAK2, PAK3, PAK6, PALMD, PANX1, PARP1, PARP10, PARP14, PARP9, PAX2, PAX3, PAX5, PAX7, PBRM1, PBX1, PCBP2, PCBP4, PCDH11Y, PCDH7, PCGF2, PCK1, PCLAF, PCM1, PCNA, PCSK9, PCYT1A, PDCD1, PDCD10, PDCD4, PDCD5, PDE4A, PDE4B, PDGFB, PDGFC, PDGFRA, PDHA1, PDLIM2, PDPK1, PDX1, PDZD2, PEAR1, PEBP4, PECAM1, PELP1, PES1, PF4, PFKFB3, PFKP, PGAM2, PGF, PGR, PGRMC1, PHACTR1, PHF6, PHF8, PHIP, PHLDA1, PIAS1, PIAS2, PIAS3, PIAS4, PIK3CA, PIK3CG, PIK3R1, PIM1, PIM2, PIM3, PIMREG, PIN1, PIP5K1A, PIP5K1B, PIWIL2, PIWIL4, PKD1, PKM, PKNOX2, PLA2G4A, PLA2G6, PLA2R1, PLAC8, PLAG1, PLAU, PLAUR, PLCB1, PLCD1, PLCG1, PLCG2, PLD1, PLG, PLK1, PLK2, PLK4, PLN, PLOD1, PLP1, PLPP7, PLSCR1, PMEPA1, PML, PMP22, PMVK, PNN, PNO1, PNPLA2, PNPT1, POLDIP3, POLE2, POLG2, POLR2A, POLR2M, POLR3G, POMC, POR, PORCN, POU2AF1, POU2F1, POU2F2, POU5F1, PPARA, PPARD, PPARG, PPARGC1A, PPDPF, PPIA, PPID, PPM1D, PPP1R13B, PPP1R15B, PPP1R18, PPP1R1B, PPP2CA, PPP2R5C, PPP3CA, PPP3CB, PPP3R1, PRAME, PRDM1, PRDM16, PRDM4, PRDM5, PRDX2, PREX1, PRKAA1, PRKAA2, PRKACA, PRKACB, PRKAG3, PRKCA, PRKCB, PRKCD, PRKCE, PRKCH, PRKCI, PRKCQ, PRKCZ, PRKDC, PRKG1, PRKG2, PRKN, PRL, PRLR, PRMT7, PRMT8, PRNP, PROC, PROCR, PRODH, PROK1, PROK2, PROKR1, PRRT2, PRSS8, PSEN1, PSENEN, PSMB10, PSMB11, PSMB9, PSMC3, PSMD10, PTAFR, PTBP1, PTEN, PTGER1, PTGER2, PTGER3, PTGER4, PTGES, PTGIS, PTGS1, PTGS2, PTH, PTHLH, PTK2, PTK2B, PTP4A1, PTP4A2, PTP4A3, PTPMT1, PTPN11, PTPN13, PTPN23, PTPN3, PTPN6, PTPRA, PTPRE, PTPRF, PTPRJ, PTPRR, PTTG1, PTX3, PUF60, PURA, PXDN, PYDC1, QKI, RAB1B, RAB27A, RAB27B, RAB31, RAB4A, RABL6, RAC1, RAC2, RAC3, RACK1, RAD21, RAD21L1, RAD50, RAD51, RAD9A, RADIL, RAE1, RAF1, RAI14, RALA, RALB, RANBP3L, RANBP9, RAP1GAP, RAPGEF1, RAPGEF4, RARA, RARRES2, RASSF1, RASSF3, RASSF5, RASSF7, RB1, RB1CC1, RBCK1, RBL1, RBL2, RBM10, RBM14, RBM5, RBMS1, RBP3, RBPJ, RBX1, RC3H1, RCE1, RECK, REL, RELA, RELB, RELL1, REST, RET, RETN, RETNLB, REV1, RFC4, RFFL, RFX1, RGS2, RGS3, RGS4, RGS6, RHO, RHOA, RHOBTB2, RHOV, RIGI, RIOX1, RIPK1, RIPK2, RNASEH2A, RNASEH2B, RNASEL, RND3, RNF11, RNF111, RNF126, RNF138, RNF187, RNF20, RNF34, RNF41, RNF5, RNF6, RNF8, ROCK1, ROR1, ROR2, RORA, RORC, RPAP3, RPL10, RPL13A, RPL23A, RPL37, RPRM, RPS14, RPS20, RPS6KA5, RPS6KB1, RPS6KB2, RPS7, RPSA, RPTOR, RRAS2, RRM2, RRP1B, RSF1, RTKN, RTN4, RUBCN, RUNX1, RUNX2, RUNX3, RUVBL2, RXRA, RXRB, RYBP, RYK, S100A4, S100A8, S100A9, S100B, S100P, S1PR1, S1PR2, S1PR3, S1PR4, SAFB, SAFB2, SAG, SALL4, SAMD8, SAMHD1, SAMSN1, SAPCD2, SASH1, SATB1, SATB2, SAV1, SBDS, SCAP, SCD, SCGB1A1, SCN9A, SCUBE1, SCUBE3, SCX, SDC2, SDHB, SELP, SELPLG, SEMA4C, SEMA6A, SEMA6C, SENP1, SENP3, SERPINA6, SERPINB7, SERPINC1, SERPINE1, SERPINF1, SERPINH1, SETBP1, SETD2, SETD7, SETDB1, SF3B4, SFN, SFPQ, SFRP1, SFRP4, SFTPA1, SGK1, SGO1, SGPL1, SH2B1, SH2D5, SH3KBP1, SH3PXD2A, SHANK3, SHC1, SHH, SHOC2, SHOX, SIAH1, SIAH2, SIGLEC7, SIM1, SIPA1, SIRT1, SIRT2, SIRT6, SIVA1, SIX2, SKIC2, SKIL, SKP2, SLC13A1, SLC15A4, SLC22A1, SLC22A2, SLC22A5, SLC25A13, SLC25A4, SLC27A2, SLC27A5, SLC2A1, SLC2A3, SLC2A4, SLC39A8, SLC40A1, SLC5A8, SLC6A1, SLC6A3, SLC7A11, SLC7A5, SLC8A1, SLC9A1, SLITRK5, SLPI, SMAD1, SMAD2, SMAD3, SMAD4, SMAD5, SMAD7, SMARCA1, SMARCA4, SMARCA5, SMARCB1, SMARCC1, SMARCD3, SMARCE1, SMC1A, SMC1B, SMC3, SMO, SMPD1, SMURF2, SMYD1, SMYD3, SNAI1, SNAI2, SNCA, SNCG, SND1, SNED1, SNF8, SNIP1, SNRPA1, SNRPB, SNTA1, SNW1, SOAT1, SOCS1, SOCS3, SOCS6, SOD1, SOD2, SOD3, SORCS3, SORL1, SOST, SOX1, SOX10, SOX11, SOX2, SOX3, SOX4, SP1, SP100, SP110, SP2, SP3, SPARC, SPDEF, SPHK1, SPHK2, SPI1, SPINT1, SPINT2, SPNS2, SPON2, SPOP, SPP1, SPRING1, SPRY4, SPTBN1, SPTBN2, SPZ1, SQSTM1, SRA1, SRC, SRD5A1, SRD5A2, SREBF1, SREBF2, SRF, SRGAP1, SRSF3, SS18, SSH2, SSPN, SSRP1, SST, SSTR2, ST6GAL1, ST6GALNAC1, ST8SIA1, STAG2, STAG3, STAR, STAT1, STAT2, STAT3, STAT4, STAT5A, STAT5B, STAT6, STAU1, STEAP3, STIM1, STIM2, STING1, STIP1, STK11, STK17A, STK17B, STK26, STK4, STK40, STOX1, STRA8, STRAP, STX18, STX2, SULF2, SULT2B1, SUPT16H, SUPT20H, SUZ12, SVIL, SYCP3, SYF2, SYK, SYT10, SYVN1, TAB1, TACC3, TACSTD2, TADA3, TAF1, TAF10, TAF4, TAF4B, TAF5, TAF6, TAF9, TAFA4, TAFAZZIN, TAGLN, TAL1, TAS1R3, TASP1, TBC1D1, TBK1, TBL1X, TBX18, TBX21, TBX3, TCF20, TCF3, TCF4, TCF7L1, TCF7L2, TCIM, TCL1A, TCOF1, TDG, TDO2, TDRD3, TEAD1, TEAD2, TEAD3, TEAD4, TERF1, TERT, TET1, TET2, TET3, TEX11, TFAP2A, TFAP2C, TFCP2L1, TFDP1, TFEB, TFF2, TFPI, TFPI2, TFRC, TGFA, TGFB1, TGFB2, TGFB3, TGFBR1, TGFBR2, TGFBR3, TGIF2, TGM2, TGS1, THBS4, THPO, THRA, THRAP3, THRB, TIA1, TIAM1, TICAM1, TIFA, TIGAR, TIMP1, TIMP3, TIMP4, TINCR, TIRAP, TJP1, TJP2, TKT, TLN1, TLR2, TLR3, TLR4, TLR7, TLR9, TLX1, TMBIM1, TMPRSS6, TMT1A, TNF, TNFAIP2, TNFAIP3, TNFAIP6, TNFRSF10D, TNFRSF17, TNFRSF18, TNFRSF1A, TNFRSF1B, TNFRSF25, TNFRSF8, TNFRSF9, TNFSF10, TNFSF11, TNFSF12, TNFSF13B, TNFSF14, TNIK, TOB1, TOMM20, TOP2B, TOP3A, TOPBP1, TOX, TOX2, TP53, TP53BP2, TP63, TP73, TPH1, TPM3, TPPP2, TPR, TRA2B, TRADD, TRAF1, TRAF2, TRAF3, TRAF3IP2, TRAF4, TRAF6, TRAIP, TRAP1, TRAPPC1, TREM1, TREM2, TRERF1, TREX1, TRIB2, TRIM16, TRIM2, TRIM24, TRIM28, TRIM29, TRIM33, TRIM37, TRIM38, TRIM55, TRIM58, TRIM68, TRIM9, TRPC1, TRPM7, TRPS1, TRPV1, TRPV4, TRPV5, TRRAP, TSC1, TSC2, TSC22D1, TSC22D3, TSHZ3, TSPO, TSPYL2, TTC5, TUBB4A, TUBG1, TUT1, TWF1, TWIST1, TWIST2, TXN, TXNIP, TXNRD1, TYK2, TYMS, TYRO3, U2AF2, UBA1, UBA3, UBA7, UBAP1, UBB, UBE2E2, UBE2I, UBE2O, UBE3A, UBE4B, UBR5, UBTF, UCHL1, UCN, UCN2, UCP1, UGCG, UIMC1, ULK4, UPF2, URM1, USF2, USP11, USP13, USP18, USP2, USP22, USP28, USP36, USP37, USP38, USP39, USP50, USP8, USP9X, UTRN, UXT, VAMP3, VAMP8, VANGL2, VASP, VCAM1, VCAN, VCP, VDR, VEGFA, VEGFC, VEGFD, VGLL3, VHL, VIM, VIP, VIPAS39, VPS26B, VPS33B, VTN, WAPL, WBP2, WDTC1, WFS1, WIF1, WNT1, WNT10B, WNT3A, WNT4, WNT5A, WRN, WT1, WWOX, WWTR1, XAF1, XBP1, XIAP, XPO1, XYLT2, YAP1, YARS1, YBX1, YBX3, YEATS4, YWHAQ, YY1, ZBED2, ZBED6, ZBTB10, ZBTB16, ZBTB17, ZBTB33, ZBTB46, ZBTB7A, ZC3H11A, ZC3H12A, ZC3H14, ZC3HAV1, ZEB1, ZFP36, ZFP42, ZFPM1, ZFX, ZFYVE16, ZHX2, ZIC2, ZIC5, ZMAT3, ZMIZ2, ZMPSTE24, ZMYND10, ZMYND8, ZNF106, ZNF202, ZNF217, ZNF276, ZNF281, ZNF32, ZNF322, ZNF350, ZNF365, ZNF366, ZNF423, ZNF507, ZNF598, ZNF768, ZYX
